Gene lists read by software from the paper's tables and supplementary files (Rummagene). Names were converted to human gene symbols, whatever the organism studied; row order is not kept.

Genes (7): AR, FOXA1, FOXP1, GATA2, HOXB13, NKX3-1, SOX9
Column: 41467_2020_14318_MOESM6_ESM.xlsx-Figure_6-Unnamed_2; 41467_2020_14318_MOESM6_ESM.xlsx-Figure_6-Unnamed_8; 41467_2020_14318_MOESM6_ESM.xlsx-Figure_6-Unnamed_11; 41467_2020_14318_MOESM6_ESM.xlsx-Figure_6-Unnamed_14; 41467_2020_14318_MOESM6_ESM.xlsx-Figure_6-Unnamed_17; and 1 more

Genes (5): ACP3, GRIN3A, MIPOL1, SNAI2, TTC6
Column: 41467_2020_14318_MOESM6_ESM.xlsx-Supp_Figure_7-Unnamed_3

Paper: PMC6978390
